Paper: PMC11877871
Source: Rummagene, which extracts columns of genes from supplementary tables. Genes are given as human symbols even where the study used another organism, and not in the table's order.

Column: 13567_2025_Article_1465.nxml-Table_1-Gene_symbol
Genes (16): DEFB129, DEFB115, DEFB113, DEFB1, DEFB135, DEFB110, DEFB128, DEFB136, DEFB125, DEFB124, DEFB121, DEFB114, DEFB134, DEFB123, DEFB116, DEFB112
